Paper: PMC9092148
Source: Rummagene, which extracts columns of genes from supplementary tables. Genes are given as human symbols even where the study used another organism, and not in the table's order.

Column: fgene-13-864383.nxml--Name
Caption: Figure 1presents a workflow chart, and **Table 1**  Classification of m6A and m5C combined regulatory factorsm6AMETTL14METTL16YTHDF1YTHDF2YTHDF3YTHDC1YTHDC2RBM15RBM15 BRBMXIGFBP1IGFBP2IGFBP3KIAA1429FMR1LRPPRCHNRNPA2B1HNRNPCZC3H13FTOALKBH5WTAPm5CTET2TET3NOP2NSUN2NSUN3NSUN4NSUN5NSUN6ALYREFTRDMT1YBX1
Genes (32): ALKBH5 ALYREF FMR1 FTO HNRNPA2B1 HNRNPC IGFBP1 IGFBP2 IGFBP3 LRPPRC METTL14 METTL16 NOP2 NSUN2 NSUN3 NSUN4 NSUN5 NSUN6 RBM15 RBMX TET2 TET3 TRDMT1 VIRMA WTAP YBX1 YTHDC1 YTHDC2 YTHDF1 YTHDF2 YTHDF3 ZC3H13

Column: Table2.xlsx-Table_2_1-id
Caption: Click here for additional data file
Genes (22): ALKBH5 ALYREF FMR1 FTO HNRNPA2B1 IGFBP2 IGFBP3 LRPPRC METTL14 METTL3 NOP2 NSUN2 NSUN4 NSUN5 RBM15 RBM15B RBMX TET1 TET3 WTAP YTHDF3 ZC3H13

Column: Table1.xlsx-Table_1_2-gene
Caption: Click here for additional data file
Genes (35): ALKBH5 ALYREF FMR1 FTO HNRNPA2B1 HNRNPC IGFBP1 IGFBP2 IGFBP3 LRPPRC METTL14 METTL16 METTL3 NOP2 NSUN2 NSUN3 NSUN4 NSUN5 NSUN6 RBM15 RBM15B RBMX TET1 TET2 TET3 TRDMT1 VIRMA WTAP YBX1 YTHDC1 YTHDC2 YTHDF1 YTHDF2 YTHDF3 ZC3H13
